Paper: PMC10022471
Gene lists read by software from the paper's tables and supplementary files (Rummagene). Names were converted to human gene symbols, whatever the organism studied; row order is not kept.

Column: Table_1.XLSX-Time_series_cluster-Unnamed_0
Genes (189): INCENP KIF20A CDCA8 CSF3 PDK4 MPZL2 TPX2 BIRC5 ALDH1A1 CCNB2 TXNRD1 HMGB2 NQO1 CEP72 NEURL1B SACK1D SPRY1 C2CD4A TGM2 CENPU MTFR2 CCDC138 SHCBP1 SPC24 NEIL3 MCM2 RACGAP1 DLL4 DHRS3 WDFY4 ARHGAP11B TRIP13 KIFC1 CMPK2 SGCG APOBEC3B ZWINT IRF6 KIF2C AURKA CCNB1 TMEM100 TICRR EFNA5 CD34 CIP2A MAN1C1 C21orf58 OIP5 AKR1C2 TACC3 EME1 CYP1B1 GTSE1 F2RL2 C1orf74 OAS1 AKR1C1 IFI44L SLC40A1 TCF19 FREM3 PIF1 IQGAP3 PALM2AKAP2 E2F8 CLEC1B AKR1C3 OTOGL PRC1 C2CD4B TTK PIK3C2B TMEM71 DAW1 CDCP1 CKAP2L TOP2A CDCA5 PLEKHG1 CEP55 EPSTI1 CDCA3 TROAP LMNB1 NUF2 MAD2L1 MAP2K6 RAD54L CENPA PSRC1 SPAG5 APLN LAMA3 SPC25 HSPA4L PPP1R16B FANCA SKA3 TMT1A BUB1B TRAIP NCAPG MME OLFML2A ASF1B FANCD2 CXCL11 KNSTRN SLC7A11 AUNIP PCDH12 SGO1 CDCA2 OAS2 CCNF DEPDC1B NOG MYBL2 CDKN2C PBK RASD1 RSAD2 NUSAP1 NDC80 ADAMTS9 SERPIND1 ITGA8 ESPL1 WNT9A CCNA2 BUB1 CCDC170 ITGA11 BCL2A1 DKK2 PTGS2 TMEM158 KIF22 DHFR TYMS ZNF367 PLK1 LIPG CDC20 OSGIN1 TRERF1 CIT NEK2 KIT KIF18B RAD51AP1 HMMR TP53INP2 HEY1 ADAMTS18 HASPIN COLEC10 PLK4 CDK1 CDC45 MCM10 BTK WDR62 RRM2 CDC25C ALDH3A1 CDCA7 MX1 AURKB DIPK2B KIF24 CDKN3 MGP GINS1 FOXM1 BMPER TRAF3IP3 FBXO43 OAS3 PLAT FOSB NCAPH PRIM1 RUMY4 PLXDC2 KIF15 LHX6 ZNF704
